Source: Rummagene, which extracts columns of genes from supplementary tables. Genes are given as human symbols even where the study used another organism, and not in the table's order.

Genes (10): IGF2BP2, METTL16, METTL14, WTAP, FTO, METTL13, VIRMA, ALKBH5, YTHDC1, IGF2BP1
Column: CTM2-13-e1460-s001.docx-0-Regulator
Caption: significant impact of m6A modification on the modulation of alternative splicing (Tables S1 and **S2**)  supporting information  Click here for additional data file

Genes (6): IGF2BP3, METTL3, IGF2BP1, NKAP, YTHDC1, ALKBH5
Column: CTM2-13-e1460-s002.docx-0-Regulator
Caption: highlight the significant impact of m6A modification on the modulation of alternative splicing (Tables **S1**)  supporting information  Click here for additional data file

Paper: PMC10583157
